Gene lists read by software from the paper's tables and supplementary files (Rummagene). Names were converted to human gene symbols, whatever the organism studied; row order is not kept.

Genes (6): CD37, CD70, CD72, CD74, ROR1, TNFRSF13C
Column: main.nxml-Table_1-Targeta

Genes (6): CD33, CD70, FLT3, HSPA5, IL1RAP, IL3RA
Column: main.nxml-Table_3-Targeta

Genes (6): CCR9, CD37, CD4, CD5, CD7, TNFRSF8
Column: main.nxml-Table_4-Targeta

Paper: PMC11403239
